Paper: PMC12629802 (part 1 of 2)
Gene lists read by software from the paper's tables and supplementary files (Rummagene). Names were converted to human gene symbols, whatever the organism studied; row order is not kept.

Column: mmc2.xlsx-1H6-NKCE_vs_Control-Table_S1_The_list_of_DEGs_in_this_study
Genes (1473): A2M, ABCA1, ABCA7, ABCC3, ABHD15, ABLIM2, ABR, ABTB1, ABTB2, ABTB3, ACCS, ACE, ACOT7, ACOXL, ACP3, ACP5, ACP6, ACRBP, ACSS1, ACTA2, ADA2, ADAM12, ADAM19, ADAM28, ADAMTS10, ADAMTS13, ADAMTSL4, ADAP1, ADAP2, ADARB1, ADCY3, ADCY4, ADCY7, ADCY9, ADGRE5, ADGRG1, ADHFE1, ADORA2B, ADRM1, AFAP1L1, AFAP1L2, AGFG2, AGK, AGRN, AGTPBP1, AGTRAP, AHI1, AHNAK, AHRR, AIF1, AIFM2, AIM2, AIMP2, AK1, AK4, AKR1C8, ALDH2, ALOX15B, ALOX5, ALOX5AP, AMN1, AMT, AMY2B, ANK3, ANKAR, ANKLE1, ANKLE2, ANKRD22, ANKRD33B, ANXA3, AOAH, AP1S3, APBA1, APOBEC3A, APOBEC3C, APOBEC3F, APOBEC3G, APOBEC3H, APOC1, APOE, APOL1, APOL2, APOL6, APRT, ARAP3, ARHGAP12, ARHGAP29, ARHGAP31, ARHGAP35, ARHGEF10L, ARHGEF28, ARHGEF9, ARID5A, ARK2C, ARL4C, ARMC2, ARNT2, ARPC4-TTLL3, ARRDC5, ARSB, ARSG, ARSJ, ARVCF, ASAH1, ASB7, ASPHD2, ASPM, ATM, ATP1A3, ATP2B1, ATP5MC1, ATP5PD, ATP6V0D2, ATP6V1G2, ATP8A1, ATP8A2, ATP8B3, ATPAF2, AUTS2, AVPI1, AXL, AZIN2, B4GALT6, BACH2, BAIAP2, BANF1, BATF, BATF3, BCAR3, BCL11A, BCL11B, BCL2, BCL2L1, BCL2L11, BCL2L12, BCL2L14, BCL7A, BCL7C, BCL9L, BEST4, BIN2, BIRC3, BLVRA, BLVRB, BMAL2, BMERB1, BNC2, BNIP1, BOLA2, BOLA2B, BOLA3, BPGM, BPI, BST1, BST2, BTBD2, BTG2, BTK, BUB1B, BYSL, C11orf21, C13orf46, C17orf58, C1QA, C1QC, C1QTNF12, C1orf162, C1orf53, C3orf38, C5AR1, C7orf57, C9orf72, CA13, CA5B, CABP4, CACNA2D2, CADM1, CAMK1, CAPN12, CAPS, CARF, CARMIL3, CASP7, CASZ1, CAV1, CBR3, CBR4, CBX7, CBY1, CCDC112, CCDC170, CCDC30, CCDC6, CCDC85B, CCL13, CCL15, CCL18, CCL19, CCL2, CCL22, CCL24, CCL25, CCL3L3, CCL4L2, CCL7, CCL8, CCND2, CCNE1, CCNH, CCNYL1, CCR2, CCR7, CCRL2, CCZ1, CD101, CD14, CD160, CD163, CD163L1, CD180, CD1A, CD1B, CD1C, CD1D, CD1E, CD200, CD274, CD300E, CD300LF, CD302, CD33, CD36, CD38, CD4, CD40LG, CD44, CD6, CD68, CD70, CD79B, CD82, CD83, CD9, CDC14B, CDHR5, CDK6, CEBPD, CELF6, CEMIP, CEMIP2, CENPH, CEP15, CEP19, CEP78, CERK, CFAP298-TCP10L, CFAP61, CFAP97D2, CFB, CFD, CFLAR, CFP, CH25H, CHAC1, CHAT, CHI3L1, CHMP5, CHN1, CHRM4, CHRNE, CHST7, CHTF8, CIDEB, CIMAP1B, CLDN22, CLEC10A, CLEC2D, CLEC4A, CLEC6A, CLEC7A, CLIC5, CLIP4, CLMN, CLSPN, CLTRN, CMKLR1, CMSS1, CMTM6, CNKSR1, COA3, COL18A1, COL8A2, COL9A2, COLQ, COMMD1, COMTD1, COPRS, COPS9, CORO1B, COX17, CPED1, CPNE7, CPNE8, CPT1A, CPVL, CRACR2B, CRELD2, CREM, CRTAM, CRTC1, CRYBG2, CSF1, CSF1R, CSF2, CSF3R, CST3, CTAGE4, CTLA4, CTNND1, CTSD, CTSF, CTSK, CTSL, CX3CR1, CXCL1, CXCL11, CXCL13, CXCL2, CXCL5, CXCL6, CXCL9, CXCR2, CXCR3, CYB5A, CYB5D1, CYBB, CYBRD1, CYP27A1, CYP27B1, CYS1, CYTH3, D2HGDH, DAPK1, DAPK2, DARS1, DBI, DBNDD2, DBP, DCAF4L1, DCPS, DCTPP1, DDIT4L, DDX17, DDX43, DEPP1, DESI1, DGKK, DHCR24, DHRS3, DHRSX, DIP2A, DIXDC1, DLEC1, DLG5, DLL4, DMXL2, DNAAF1, DNAAF11, DNAAF9, DNAH1, DNAJC15, DNHD1, DNM1, DNMBP, DNMT3B, DNPH1, DOK4, DOK6, DOP1A, DPEP2, DPP3, DPYSL2, DRAP1, DRC2, DRC9, DTX3L, DUSP23, DUSP3, DUSP4, DUSP5, EBF4, EBI3, EBNA1BP2, ECE1, EDN1, EED, EFCAB12, EFHC1, EFHC2, EFNA5, EGLN3, EGR2, EGR3, EIF1AY, EIF4EBP1, ELL3, ELOVL4, EMILIN2, ENDOD1, ENPP2, ENPP3, ENPP5, ENTPD1, EOLA1, EOLA2, EPAS1, EPB41L2, EPB41L3, EPB41L5, EPHA4, EPHB2, EPHB6, EPN2, EPOP, EPSTI1, ERBB2, ERG, ERG28, ERMP1, ERP27, ESPL1, ETV3, ETV7, EVL, EXD3, EXPH5, EYA4, F2R, F3, FAAP24, FABP5, FAIM, FAM117A, FAM131C, FAM13A, FAM161B, FAM20A, FAM20C, FAM43A, FAM89A, FAM89B, FAM8A1, FAS, FAT1, FBXO6, FCER1A, FCER2, FCGBP, FCGR1A, FCGR2A, FCGR2B, FCGRT, FCHO2, FCMR, FCN1, FCRL6, FEZ1, FGD4, FGF2, FGFBP2, FGFBP3, FGL2, FGR, FHL3, FHOD1, FIBP, FIGNL1, FILIP1L, FLNC, FMNL2, FMO5, FN1, FNDC9, FOLR2, FOSL2, FOXM1, FOXO1, FOXP4, FPR2, FPR3, FRMD4B, FRY, FSBP, FSCN1, FSTL3, FTL, FUCA1, FUT7, FXYD6, FYCO1, FZD1, FZD4, G0S2, GAB3, GADD45B, GADD45G, GAL3ST4, GALE, GALNT2, GAPT, GAS6, GAS7, GATM, GBP1, GBP2, GBP3, GBP4, GBP5, GBP6, GCNT1, GCNT2, GDPD5, GDPGP1, GEM, GFRA2, GGCT, GGTA1, GIMAP1-GIMAP5, GJB2, GK5, GKAP1, GLB1L2, GLIPR1, GNG4, GNG5, GOLIM4, GPA33, GPAT2, GPATCH4, GPNMB, GPR146, GPR153, GPR171, GPR183, GPR35, GPR68, GPRASP1, GPT2, GRAMD1B, GRK4, GRM5, GSTM2, GSTM4, GUCY1A1, GZMA, GZMB, H2BC18, H3-7, HAPLN3, HAUS7, HAVCR1, HAVCR2, HBA1, HBA2, HCK, HDAC9, HDC, HECTD2, HELB, HERC1, HHEX, HHIP, HHIPL1, HIC1, HID1, HILPDA, HIRIP3, HJURP, HLA-DMA, HLA-DMB, HLA-DPB1, HLA-DQA1, HLA-DQA2, HLA-DQB1, HLA-DQB2, HLA-DRA, HLA-DRB1, HLA-DRB5, HMGCS1, HMSD, HNMT, HNRNPAB, HOXB2, HPDL, HPGD, HRH2, HSD11B1, HSP90AB1, HSPA1A, HSPA2, HSPA8, HSPB1, HSPBP1, ICOSLG, ID2, IDO1, IDO2, IFI27, IFI27L1, IFI30, IFI35, IFI44, IFI44L, IFI6, IFIT2, IFIT3, IFNB1, IFNG, IFNGR2, IGF2, IGFBP3, IGFBP4, IGSF6, IKZF4, IL10, IL11RA, IL12A, IL12B, IL12RB1, IL12RB2, IL13, IL13RA1, IL15RA, IL17C, IL18R1, IL18RAP, IL1B, IL1R1, IL1R2, IL2, IL21R, IL27, IL2RA, IL31RA, IL4R, IL5RA, INAVA, INHBA, INPP5F, IPCEF1, IRF4, IRF7, IRF8, ISG20, ISOC2, ITGA1, ITGA5, ITGAM, ITGB5, ITGB8, ITPKC, IZUMO4, JAK2, JAKMIP1, JAM2, JMJD7-PLA2G4B, KALRN, KANK1, KCNAB2, KCNG3, KCNK13, KCNMA1, KCNN1, KCNN4, KCNQ1, KCNQ2, KCTD11, KCTD12, KCTD14, KDM7A, KIF21A, KIFC3, KIT, KLF2, KLF3, KLF5, KLF6, KLHDC7B, KLHL2, KLHL3, KLHL6, KLRB1, KLRC4, KLRF1, KMO, KNTC1, KRABD3, KRT72, KRT81, KRT86, L1CAM, L3MBTL1, LACC1, LACTB, LAG3, LAIR1, LAIR2, LAMA3, LAMB3, LAMP3, LANCL2, LARS2, LAYN, LCK, LDLR, LDLRAD4, LDLRAP1, LGALS1, LGALS3, LGALS9B, LGMN, LGR6, LHFPL2, LIF, LILRA2, LILRA4, LILRB2, LILRB5, LIME1, LIMS2, LINS1, LIPA, LIPN, LIPT1, LLGL2, LMNB2, LMO2, LOC102723553, LPAR6, LRFN2, LRP1, LRRC25, LRRC37B, LRRC70, LRRN1, LSM14B, LSP1, LST1, LTB4R, LTBP4, LY6E, LY6K, LY86, LY9, LY96, LYRM4, LYZ, MAEL, MAMLD1, MAP2K6, MAPK13, MARCHF1, MARCHF10, MARCO, MB, MBOAT4, MC1R, MCAM, MCEMP1, MCF2L2, MCM2, MCM4, MCM5, MCOLN2, MDFIC, MDK, ME1, MEF2C, MEFV, METTL1, MFSD2A, MGAM, MGST1, MICAL1, MICOS13, MIF, MILR1, MINDY1, MIPEP, MISP3, MKRN3, MLC1, MMAB, MMEL1, MMP10, MMP11, MMP12, MMP19, MMP2, MMP23B, MMP7, MNDA, MOCS1, MPEG1, MPP1, MPP7, MRC1, MREG, MRNIP, MRPL10, MRPL24, MRPL41, MRTO4, MS4A1, MS4A6A, MS4A7, MSC, MSR1, MSRB1, MT1E, MT1F, MT1G, MT1H, MT1M, MT1X, MT2A, MTFP1, MTHFD2, MTMR4, MTURN, MVP, MX1, MYADM, MYBL1, MYC, MYCL, MYEOV, MYL11, MYLK2, MYO15B, MYO1B, MYO1F, MYO3B, MYO7A, MYRF, N4BP3, NABP2, NACC1, NAP1L5, NAPB, NAPSA, NBEAL2, NBPF19, NBPF3, NCF4, NCK2, NCR3, NCS1, NDFIP2, NDST3, NDUFB11, NDUFC2-KCTD14, NEFH, NEIL1, NEK6, NEU4, NEXMIF, NFE2L3, NFIA, NFKB1, NFKB2, NFKBIA, NHP2, NHSL2, NIBAN1, NINJ2, NIPA1, NIPAL4, NLGN4Y, NLRP1, NLRP3, NME1, NME1-NME2, NME2, NMI, NMT2, NMUR1, NOD2, NOL4L, NOP10, NOP14, NOP16, NPTX1, NR1D2, NRBP2, NRG1, NRP1, NSG1, NSMCE1, NTPCR, NUDT11, NUGGC, OAS1, OAS2, OASL, OCA2, OCSTAMP, OLFM2, OLR1, OSBPL1A, OSBPL5, OSBPL7, OSR2, OVGP1, P2RX1, P2RX5, P2RY13, P2RY6, P4HA2, PADI2, PAFAH2, PALLD, PAN2, PARK7, PARM1, PARP14, PARP8, PARP9, PAX5, PBK, PBXIP1, PCDH1, PCDH9, PCDHGA4, PCDHGA9, PCDHGB5, PCID2, PCMTD2, PDCL3, PDE6A, PDF, PDGFB, PDGFC, PDGFD, PDIA6, PDLIM2, PDLIM4, PDPN, PECAM1, PELI2, PELO, PER1, PERP, PFDN2, PFDN6, PGA3, PGAM1, PGAP1, PHACTR1, PHLDA1, PHPT1, PI4K2B, PID1, PIK3IP1, PIK3R6, PIM2, PITPNM2, PKIB, PKM, PLA2G4B, PLA2G6, PLB1, PLBD1, PLCB2, PLCD1, PLCH2, PLCL1, PLCL2, PLCXD2, PLD1, PLD4, PLEC, PLEKHF1, PLEKHG2, PLEKHG3, PLGRKT, PLK3, PLPP1, PLS3, PLSCR1, PLXDC1, PLXDC2, PLXNB2, PLXND1, PMF1, PMP22, PMVK, PNMA1, PNRC1, POC1B-GALNT4, PODN, PODXL2, POLR1G, PPARD, PPIL1, PPM1H, PPP1R26, PPP1R3B, PPP1R9A, PPP2R2B, PRAME, PRF1, PRMT1, PRR29, PRR33, PRRG4, PRSS21, PRSS23, PRSS35, PRXL2A, PSAP, PSD, PSMA2, PSMA5, PSMA6, PSMB10, PSMB8, PSMB9, PSMC3IP, PSME1, PSME2, PSRC1, PTCH1, PTGDR, PTGDR2, PTGDS, PTGER3, PTGIR, PTGS1, PTGS2, PTH2R, PTK2, PTMS, PTPN3, PTPRB, PTPRF, PTPRM, PTPRN2, PTPRR, PTX3, PUM3, PXDN, PXN, PYCR1, PYCR3, PYDC5, PYROXD2, QNG1, QTRT1, RAB20, RAB29, RAB37, RAB3GAP1, RALA, RAMP1, RANBP1, RANGAP1, RAP1GAP2, RARA, RASA3, RASAL1, RASD1, RASGEF1A, RASGRP2, RASSF1, RBCK1, RBFA, RBL2, RBP1, RBPJ, RBPMS2, RBSN, RCBTB2, RCN1, RFX2, RFX8, RGCC, RGL1, RGL4, RGPD1, RGPD2, RGS12, RGS16, RGS2, RGS3, RHBDF1, RHBDL3, RHCG, RHEBL1, RHOC, RHPN1, RIN2, RMI2, RNASE1, RNASE6, RNASET2, RNF130, RNF152, RNF157, RNF166, RNF207, RNF44, RPA3, RPL35, RRAS2, RRS1, RSAD2, RSL1D1, RSPH3, RTKN, RTN1, RXRA, RYBP, S100B, S1PR1, SAMD10, SAMD14, SAMD9L, SAMSN1, SAP25, SBK1, SBNO2, SCARF1, SCFD2, SCML4, SCN1B, SDC4, SDS, SEC31B, SELL, SELPLG, SEMA4C, SEMA4D, SEMA6B, SEPTIN4, SERF1A, SERF1B, SERP2, SERPINB10, SERPINB2, SERPINE2, SERPINF1, SERPINI1, SESN2, SETBP1, SEZ6, SEZ6L, SGCD, SGSH, SGSM1, SGSM2, SGTB, SH2B3, SH3PXD2A, SHMT2, SHTN1, SIGIRR, SIGLEC1, SIGLEC11, SIK1, SIPA1L1, SIRPA, SIRPB1, SLAMF1, SLAMF7, SLAMF9, SLC11A1, SLC16A6, SLC1A7, SLC23A2, SLC26A11, SLC27A1, SLC27A2, SLC28A3, SLC2A4RG, SLC35E4, SLC35F2, SLC37A1, SLC37A2, SLC38A5, SLC40A1, SLC41A2, SLC45A4, SLC46A3, SLC48A1, SLC49A4, SLC6A16, SLC6A7, SLC75A1, SLC8A1, SLC9A7, SLCO2B1, SLCO3A1, SLFN14, SLIT1, SLX1A, SLX1B, SMARCD3, SMC1B, SMIM14, SMIM38, SMPDL3A, SMS, SNAI1, SNAI3, SNRK, SNX11, SNX12, SNX30, SNX9, SOCS1, SOCS2, SORBS2, SORBS3, SORL1, SP110, SP140, SPATA6L, SPATC1, SPATS2L, SPEF2, SPHK1, SPI1, SPOCK2, SPRED1, SPTAN1, SREBF2, SRGAP2C, SRGAP3, SRGN, SRR, ST18, ST7, ST8SIA6, STAB1, STAC, STAG3, STAP2, STAT2, STAT3, STAT5A, STEAP1, STEAP4, STIMATE, STK10, STK38, STMN3, STUM, SUCNR1, SULT1A1, SUMO4, SUSD3, SUV39H2, SV2A, SYNE1, SYP, SYT5, SYTL1, SYTL2, SZRD1, TAB2, TANC2, TANK, TAP1, TBC1D10C, TBC1D2B, TBC1D30, TBC1D8, TBX21, TBXA2R, TBXAS1, TC2N, TCN2, TCP10L, TCP11L2, TDO2, TDRD6, TDRD9, TECTA, TENM1, TET1, TFEB, TFEC, TGFBI, TGM2, TGM5, THBD, THBS1, THRA, TIAM2, TIE1, TIFA, TIGD7, TIGIT, TIMD4, TIMP1, TIMP3, TK2, TKTL1, TLE1, TLR3, TLR8, TMA16, TMC8, TMCC2, TMCC3, TMED7-TICAM2, TMEM116, TMEM120A, TMEM125, TMEM140, TMEM14A, TMEM158, TMEM160, TMEM178B, TMEM217, TMEM229B, TMEM255A, TMEM54, TMEM65, TMEM71, TMSB10, TMT1A, TMT1B, TNFAIP2, TNFRSF10B, TNFRSF11B, TNFRSF18, TNFRSF1A, TNFRSF4, TNFRSF8, TNFRSF9, TNFSF10, TNFSF11, TNFSF13, TNFSF4, TNFSF8, TNIP1, TNIP2, TOGARAM2, TOMM34, TOMM40L, TOX2, TPBG, TPCN1, TPRG1, TRABD2A, TRADD, TRAF1, TRAFD1, TRAM2, TREM1, TREM2, TRIM21, TRIM54, TRIM69, TRIP10, TRPM4, TSC22D3, TSGA10, TSNAXIP1, TSPAN2, TSPAN32, TSPAN5, TSPAN7, TSPOAP1, TTBK1, TTC16, TTC38, TTF2, TTLL11, TTLL3, TTYH2, TUBB1, TUFT1, TXNIP, UBAP1L, UBASH3B, UBD, UBE2L6, UBXN11, UNC45B, UPK3BL2, USP12, USP18, USP43, USP44, UTP20, VAMP1, VAMP5, VAT1, VCAM1, VCAN, VDR, VEGFA, VIPR2, VMO1, VOPP1, VPS26B, VSIG4, VSTM2B, VWA3A, VXN, WARS1, WDFY3, WDFY4, WHAMM, WHRN, WIPF3, WLS, WNT10A, WNT10B, XAF1, XRN1, YPEL1, YPEL4, YWHAQ, ZBED3, ZBTB26, ZBTB32, ZBTB44, ZBTB5, ZC3H12C, ZC3H12D, ZCCHC18, ZCCHC3, ZDHHC1, ZDHHC12, ZDHHC9, ZFP36, ZFP57, ZFYVE28, ZMAT4, ZNF132, ZNF239, ZNF276, ZNF319, ZNF331, ZNF334, ZNF33B, ZNF343, ZNF345, ZNF441, ZNF483, ZNF493, ZNF540, ZNF564, ZNF595, ZNF600, ZNF606, ZNF620, ZNF652, ZNF683, ZNF697, ZNF699, ZNF718, ZNF726, ZNF771, ZNF831, ZNF93, ZNFX1, ZSCAN2, ZSCAN22

Column: mmc2.xlsx-1H6-NKCE_vs_Control-Unnamed_1
Genes (1478): A2M, ABCA1, ABCA7, ABCC3, ABHD15, ABLIM2, ABR, ABTB1, ABTB2, ABTB3, ACCS, ACE, ACOT7, ACOXL, ACP3, ACP5, ACP6, ACRBP, ACSS1, ACTA2, ADA2, ADAM12, ADAM19, ADAM28, ADAMTS10, ADAMTS13, ADAMTSL4, ADAP1, ADAP2, ADARB1, ADCY3, ADCY4, ADCY7, ADCY9, ADGRE5, ADGRG1, ADHFE1, ADORA2B, ADRM1, AFAP1L1, AFAP1L2, AGFG2, AGK, AGRN, AGTPBP1, AGTRAP, AHI1, AHNAK, AHRR, AIF1, AIFM2, AIM2, AIMP2, AK1, AK4, AKR1C8, ALDH2, ALOX15B, ALOX5, ALOX5AP, AMN1, AMT, AMY2B, ANK3, ANKAR, ANKLE1, ANKLE2, ANKRD22, ANKRD33B, ANXA3, AOAH, AP1S3, APBA1, APOBEC3A, APOBEC3C, APOBEC3F, APOBEC3G, APOBEC3H, APOC1, APOE, APOL1, APOL2, APOL6, APRT, ARAP3, ARHGAP12, ARHGAP29, ARHGAP31, ARHGAP35, ARHGEF10L, ARHGEF28, ARHGEF9, ARID5A, ARK2C, ARL4C, ARMC2, ARNT2, ARPC4-TTLL3, ARRDC5, ARSB, ARSG, ARSJ, ARVCF, ASAH1, ASB7, ASPHD2, ASPM, ATM, ATP1A3, ATP2B1, ATP5MC1, ATP5PD, ATP6V0D2, ATP6V1G2, ATP8A1, ATP8A2, ATP8B3, ATPAF2, AUTS2, AVPI1, AXL, AZIN2, B4GALT6, BACH2, BAIAP2, BANF1, BATF, BATF3, BCAR3, BCL11A, BCL11B, BCL2, BCL2L1, BCL2L11, BCL2L12, BCL2L14, BCL7A, BCL7C, BCL9L, BEST4, BIN2, BIRC3, BLVRA, BLVRB, BMAL2, BMERB1, BNC2, BNIP1, BOLA2, BOLA2B, BOLA3, BPGM, BPI, BST1, BST2, BTBD2, BTG2, BTK, BUB1B, BYSL, C11orf21, C13orf46, C17orf58, C1QA, C1QC, C1QTNF12, C1orf162, C1orf53, C3orf38, C5AR1, C7orf57, C9orf72, CA13, CA5B, CABP4, CACNA2D2, CADM1, CAMK1, CAPN12, CAPS, CARF, CARMIL3, CASP7, CASZ1, CAV1, CBR3, CBR4, CBX7, CBY1, CCDC112, CCDC170, CCDC30, CCDC6, CCDC85B, CCL13, CCL15, CCL18, CCL19, CCL2, CCL22, CCL24, CCL25, CCL3L3, CCL4L2, CCL7, CCL8, CCND2, CCNE1, CCNH, CCNYL1, CCR2, CCR7, CCRL2, CCZ1, CD101, CD14, CD160, CD163, CD163L1, CD180, CD1A, CD1B, CD1C, CD1D, CD1E, CD200, CD274, CD300E, CD300LF, CD302, CD33, CD36, CD38, CD4, CD40LG, CD44, CD6, CD68, CD70, CD79B, CD82, CD83, CD9, CDC14B, CDHR5, CDK6, CEBPD, CELF6, CEMIP, CEMIP2, CENPH, CEP15, CEP19, CEP78, CERK, CFAP298-TCP10L, CFAP61, CFAP97D2, CFB, CFD, CFLAR, CFP, CH25H, CHAC1, CHAT, CHI3L1, CHMP5, CHN1, CHRM4, CHRNE, CHST7, CHTF8, CIDEB, CIMAP1B, CLDN22, CLEC10A, CLEC2D, CLEC4A, CLEC6A, CLEC7A, CLIC5, CLIP4, CLMN, CLSPN, CLTRN, CMKLR1, CMSS1, CMTM6, CNKSR1, COA3, COL18A1, COL8A2, COL9A2, COLQ, COMMD1, COMTD1, COPRS, COPS9, CORO1B, COX17, CPED1, CPNE7, CPNE8, CPT1A, CPVL, CRACR2B, CRELD2, CREM, CRTAM, CRTC1, CRYBG2, CSF1, CSF1R, CSF2, CSF3R, CST3, CTAGE4, CTLA4, CTNND1, CTSD, CTSF, CTSK, CTSL, CX3CR1, CXCL1, CXCL11, CXCL13, CXCL2, CXCL5, CXCL6, CXCL9, CXCR2, CXCR3, CYB5A, CYB5D1, CYBB, CYBRD1, CYP27A1, CYP27B1, CYS1, CYTH3, D2HGDH, DAPK1, DAPK2, DARS1, DBI, DBNDD2, DBP, DCAF4L1, DCPS, DCTPP1, DDIT4L, DDX17, DDX43, DEPP1, DESI1, DGKK, DHCR24, DHFR, DHRS3, DHRSX, DIP2A, DIXDC1, DLEC1, DLG5, DLL4, DMXL2, DNAAF1, DNAAF11, DNAAF9, DNAH1, DNAJC15, DNHD1, DNM1, DNMBP, DNMT3B, DNPH1, DOK4, DOK6, DOP1A, DPEP2, DPP3, DPYSL2, DRAP1, DRC2, DRC9, DTX3L, DUSP23, DUSP3, DUSP4, DUSP5, EBF4, EBI3, EBNA1BP2, ECE1, EDN1, EED, EFCAB12, EFHC1, EFHC2, EFNA5, EGLN3, EGR2, EGR3, EIF1AY, EIF4EBP1, ELL3, ELOVL4, EMILIN2, ENDOD1, ENPP2, ENPP3, ENPP5, ENTPD1, EOLA1, EOLA2, EPAS1, EPB41L2, EPB41L3, EPB41L5, EPHA4, EPHB2, EPHB6, EPN2, EPOP, EPSTI1, ERBB2, ERG, ERG28, ERMP1, ERP27, ESPL1, ETV3, ETV7, EVL, EXD3, EXPH5, EYA4, F2R, F3, FAAP24, FABP5, FAIM, FAM117A, FAM131C, FAM13A, FAM161B, FAM174C, FAM20A, FAM20C, FAM43A, FAM89A, FAM89B, FAM8A1, FAS, FAT1, FBXO6, FCER1A, FCER2, FCGBP, FCGR1A, FCGR2A, FCGR2B, FCGR2C, FCGRT, FCHO2, FCMR, FCN1, FCRL6, FEZ1, FGD4, FGF2, FGFBP2, FGFBP3, FGL2, FGR, FHL3, FHOD1, FIBP, FIGNL1, FILIP1L, FLNC, FMNL2, FMO5, FN1, FNDC9, FOLR2, FOSL2, FOXM1, FOXO1, FOXP4, FPR2, FPR3, FRMD4B, FRY, FSBP, FSCN1, FSTL3, FTL, FUCA1, FUT7, FXYD6, FYCO1, FZD1, FZD4, G0S2, GAB3, GADD45B, GADD45G, GAL3ST4, GALE, GALNT2, GAPT, GAS6, GAS7, GATM, GBP1, GBP2, GBP3, GBP4, GBP5, GBP6, GCNT1, GCNT2, GDPD5, GDPGP1, GEM, GFRA2, GGCT, GGTA1, GIMAP1-GIMAP5, GJB2, GK5, GKAP1, GLB1L2, GLIPR1, GNG4, GNG5, GOLIM4, GPA33, GPAT2, GPATCH4, GPNMB, GPR146, GPR153, GPR171, GPR183, GPR35, GPR68, GPRASP1, GPT2, GRAMD1B, GRK4, GRM5, GSTM2, GSTM4, GUCY1A1, GZMA, GZMB, H2BC18, H3-7, HAPLN3, HAUS7, HAVCR1, HAVCR2, HBA1, HBA2, HCK, HDAC9, HDC, HECTD2, HELB, HERC1, HHEX, HHIP, HHIPL1, HIC1, HID1, HILPDA, HIRIP3, HJURP, HLA-DMA, HLA-DMB, HLA-DPB1, HLA-DQA1, HLA-DQA2, HLA-DQB1, HLA-DQB2, HLA-DRA, HLA-DRB1, HLA-DRB5, HMGCS1, HMSD, HNMT, HNRNPAB, HOXB2, HPDL, HPGD, HRH2, HSD11B1, HSP90AB1, HSPA1A, HSPA2, HSPA8, HSPB1, HSPBP1, ICOSLG, ID2, IDO1, IDO2, IFI27, IFI27L1, IFI30, IFI35, IFI44, IFI44L, IFI6, IFIT2, IFIT3, IFNB1, IFNG, IFNGR2, IGF2, IGFBP3, IGFBP4, IGSF6, IKZF4, IL10, IL11RA, IL12A, IL12B, IL12RB1, IL12RB2, IL13, IL13RA1, IL15RA, IL17C, IL18R1, IL18RAP, IL1B, IL1R1, IL1R2, IL2, IL21R, IL27, IL2RA, IL31RA, IL4R, IL5RA, INAVA, INHBA, INPP5F, IPCEF1, IRF4, IRF7, IRF8, ISG20, ISOC2, ITGA1, ITGA5, ITGAM, ITGB5, ITGB8, ITPKC, IZUMO4, JAK2, JAKMIP1, JAM2, JMJD7-PLA2G4B, KALRN, KANK1, KCNAB2, KCNG3, KCNK13, KCNMA1, KCNN1, KCNN4, KCNQ1, KCNQ2, KCTD11, KCTD12, KCTD14, KDM7A, KIF21A, KIFC3, KIT, KLF2, KLF3, KLF5, KLF6, KLHDC7B, KLHL2, KLHL3, KLHL6, KLRB1, KLRC4, KLRF1, KMO, KNTC1, KRABD3, KRT72, KRT81, KRT86, L1CAM, L3MBTL1, LACC1, LACTB, LAG3, LAIR1, LAIR2, LAMA3, LAMB3, LAMP3, LANCL2, LARS2, LAYN, LCK, LDLR, LDLRAD4, LDLRAP1, LGALS1, LGALS3, LGALS9B, LGMN, LGR6, LHFPL2, LIF, LILRA2, LILRA4, LILRB2, LILRB5, LIME1, LIMS2, LINS1, LIPA, LIPN, LIPT1, LLGL2, LMNB2, LMO2, LPAR6, LRFN2, LRP1, LRRC25, LRRC37B, LRRC70, LRRN1, LSM14B, LSP1, LST1, LTB4R, LTBP4, LY6E, LY6K, LY86, LY9, LY96, LYRM4, LYZ, MAEL, MAMLD1, MAP2K6, MAPK13, MARCHF1, MARCHF10, MARCO, MB, MBOAT4, MC1R, MCAM, MCEMP1, MCF2L2, MCM2, MCM4, MCM5, MCOLN2, MDFIC, MDK, ME1, MEF2C, MEFV, METTL1, MFSD2A, MGAM, MGST1, MICAL1, MICOS13, MIF, MILR1, MINDY1, MIPEP, MISP3, MKRN3, MLC1, MMAB, MMEL1, MMP10, MMP11, MMP12, MMP19, MMP2, MMP23B, MMP7, MNDA, MOCS1, MPEG1, MPP1, MPP7, MRC1, MREG, MRNIP, MRPL10, MRPL24, MRPL41, MRTO4, MS4A1, MS4A6A, MS4A7, MSC, MSR1, MSRB1, MT1E, MT1F, MT1G, MT1H, MT1M, MT1X, MT2A, MTFP1, MTHFD2, MTMR4, MTURN, MVP, MX1, MYADM, MYBL1, MYC, MYCL, MYEOV, MYL11, MYLK2, MYO15B, MYO1B, MYO1F, MYO3B, MYO7A, MYRF, N4BP3, NABP2, NACC1, NAP1L5, NAPB, NAPSA, NBEAL2, NBPF19, NBPF3, NCF4, NCK2, NCR3, NCS1, NDFIP2, NDST3, NDUFB11, NDUFC2-KCTD14, NEFH, NEIL1, NEK6, NEU4, NEXMIF, NFE2L3, NFIA, NFKB1, NFKB2, NFKBIA, NHP2, NHSL2, NIBAN1, NINJ2, NIPA1, NIPAL4, NLGN4Y, NLRP1, NLRP3, NME1, NME1-NME2, NME2, NMI, NMT2, NMUR1, NOD2, NOL4L, NOP10, NOP14, NOP16, NPTX1, NR1D2, NRBP2, NRG1, NRP1, NSG1, NSMCE1, NTPCR, NUDT11, NUGGC, OAS1, OAS2, OASL, OCA2, OCSTAMP, OLFM2, OLR1, OSBPL1A, OSBPL5, OSBPL7, OSR2, OVGP1, P2RX1, P2RX5, P2RY13, P2RY6, P4HA2, PADI2, PAFAH2, PALLD, PAN2, PARK7, PARM1, PARP14, PARP8, PARP9, PAX5, PBK, PBXIP1, PCDH1, PCDH9, PCDHGA4, PCDHGA9, PCDHGB5, PCID2, PCMTD2, PDCL3, PDE6A, PDF, PDGFB, PDGFC, PDGFD, PDIA6, PDLIM2, PDLIM4, PDPN, PECAM1, PELI2, PELO, PER1, PERP, PFDN2, PFDN6, PGA3, PGAM1, PGAP1, PHACTR1, PHLDA1, PHPT1, PI4K2B, PID1, PIK3IP1, PIK3R6, PIM2, PITPNM2, PKIB, PKM, PLA2G4B, PLA2G6, PLB1, PLBD1, PLCB2, PLCD1, PLCH2, PLCL1, PLCL2, PLCXD2, PLD1, PLD4, PLEC, PLEKHF1, PLEKHG2, PLEKHG3, PLGRKT, PLK3, PLPP1, PLS3, PLSCR1, PLXDC1, PLXDC2, PLXNB2, PLXND1, PMF1, PMP22, PMVK, PNMA1, PNRC1, POC1B-GALNT4, PODN, PODXL2, POLR1G, PPARD, PPIL1, PPM1H, PPP1R26, PPP1R3B, PPP1R9A, PPP2R2B, PRAME, PRF1, PRMT1, PRR29, PRR33, PRRG4, PRSS21, PRSS23, PRSS35, PRXL2A, PSAP, PSD, PSMA2, PSMA5, PSMA6, PSMB10, PSMB8, PSMB9, PSMC3IP, PSME1, PSME2, PSRC1, PTCH1, PTGDR, PTGDR2, PTGDS, PTGER3, PTGIR, PTGS1, PTGS2, PTH2R, PTK2, PTMS, PTPN3, PTPRB, PTPRF, PTPRM, PTPRN2, PTPRR, PTX3, PUM3, PXDN, PXN, PYCR1, PYCR3, PYDC5, PYROXD2, QNG1, QTRT1, RAB20, RAB29, RAB37, RAB3GAP1, RALA, RAMP1, RANBP1, RANGAP1, RAP1GAP2, RARA, RASA3, RASAL1, RASD1, RASGEF1A, RASGRP2, RASSF1, RBCK1, RBFA, RBL2, RBP1, RBPJ, RBPMS2, RBSN, RCBTB2, RCN1, RFX2, RFX8, RGCC, RGL1, RGL4, RGPD1, RGPD2, RGS12, RGS16, RGS2, RGS3, RHBDF1, RHBDL3, RHCG, RHEBL1, RHOC, RHPN1, RIN2, RMI2, RNASE1, RNASE6, RNASET2, RNF130, RNF152, RNF157, RNF166, RNF207, RNF44, RPA3, RPL35, RRAS2, RRS1, RSAD2, RSL1D1, RSPH3, RTKN, RTN1, RXRA, RYBP, S100B, S1PR1, SAMD10, SAMD14, SAMD9L, SAMSN1, SAP25, SBK1, SBNO2, SCARF1, SCFD2, SCML4, SCN1B, SDC4, SDS, SEC31B, SELL, SELPLG, SEMA4C, SEMA4D, SEMA6B, SEPTIN4, SERF1A, SERF1B, SERP2, SERPINB10, SERPINB2, SERPINE2, SERPINF1, SERPINI1, SESN2, SETBP1, SEZ6, SEZ6L, SGCD, SGSH, SGSM1, SGSM2, SGTB, SH2B3, SH3PXD2A, SHMT2, SHTN1, SIGIRR, SIGLEC1, SIGLEC11, SIK1, SIPA1L1, SIRPA, SIRPB1, SLAMF1, SLAMF7, SLAMF9, SLC11A1, SLC16A6, SLC1A7, SLC23A2, SLC26A11, SLC27A1, SLC27A2, SLC28A3, SLC2A4RG, SLC30A4-AS1, SLC35E4, SLC35F2, SLC37A1, SLC37A2, SLC38A5, SLC40A1, SLC41A2, SLC45A4, SLC46A3, SLC48A1, SLC49A4, SLC6A16, SLC6A7, SLC75A1, SLC8A1, SLC9A7, SLCO2B1, SLCO3A1, SLFN14, SLIT1, SLX1A, SLX1B, SMARCD3, SMC1B, SMIM14, SMIM38, SMPDL3A, SMS, SNAI1, SNAI3, SNRK, SNX11, SNX12, SNX30, SNX9, SOCS1, SOCS2, SORBS2, SORBS3, SORL1, SP110, SP140, SPATA6L, SPATC1, SPATS2L, SPEF2, SPHK1, SPI1, SPOCK2, SPRED1, SPTAN1, SREBF2, SRGAP2C, SRGAP3, SRGN, SRR, ST18, ST7, ST8SIA6, STAB1, STAC, STAG3, STAP2, STAT2, STAT3, STAT5A, STEAP1, STEAP4, STIMATE, STK10, STK38, STMN3, STUM, SUCNR1, SULT1A1, SUMO4, SUSD3, SUV39H2, SV2A, SYNE1, SYP, SYT5, SYTL1, SYTL2, SZRD1, TAB2, TANC2, TANK, TAP1, TBC1D10C, TBC1D2B, TBC1D30, TBC1D8, TBX21, TBXA2R, TBXAS1, TC2N, TCN2, TCP10L, TCP11L2, TDO2, TDRD6, TDRD9, TECTA, TENM1, TET1, TFEB, TFEC, TGFBI, TGM2, TGM5, THBD, THBS1, THRA, TIAM2, TIE1, TIFA, TIGD7, TIGIT, TIMD4, TIMP1, TIMP3, TK2, TKTL1, TLE1, TLR3, TLR8, TMA16, TMC8, TMCC2, TMCC3, TMED7-TICAM2, TMEM116, TMEM120A, TMEM125, TMEM140, TMEM14A, TMEM158, TMEM160, TMEM178B, TMEM217, TMEM229B, TMEM255A, TMEM54, TMEM65, TMEM71, TMSB10, TMT1A, TMT1B, TNFAIP2, TNFRSF10B, TNFRSF11B, TNFRSF18, TNFRSF1A, TNFRSF4, TNFRSF8, TNFRSF9, TNFSF10, TNFSF11, TNFSF13, TNFSF4, TNFSF8, TNIP1, TNIP2, TOGARAM2, TOMM34, TOMM40L, TOX2, TPBG, TPCN1, TPRG1, TRABD2A, TRADD, TRAF1, TRAFD1, TRAM2, TREM1, TREM2, TRIM21, TRIM54, TRIM69, TRIP10, TRPM4, TSC22D3, TSGA10, TSNAXIP1, TSPAN2, TSPAN32, TSPAN5, TSPAN7, TSPOAP1, TTBK1, TTC16, TTC38, TTF2, TTLL11, TTLL3, TTYH2, TUBB1, TUFT1, TXNIP, UBAP1L, UBASH3B, UBD, UBE2L6, UBXN11, UNC45B, UPK3BL2, USP12, USP18, USP43, USP44, UTP20, VAMP1, VAMP5, VAT1, VCAM1, VCAN, VDR, VEGFA, VIPR2, VMO1, VOPP1, VPS26B, VSIG4, VSTM2B, VWA3A, VXN, WARS1, WDFY3, WDFY4, WHAMM, WHRN, WIPF3, WLS, WNT10A, WNT10B, XAF1, XRN1, YPEL1, YPEL4, YWHAQ, ZBED3, ZBTB26, ZBTB32, ZBTB44, ZBTB5, ZC3H12C, ZC3H12D, ZCCHC18, ZCCHC3, ZDHHC1, ZDHHC12, ZDHHC9, ZFP36, ZFP57, ZFYVE28, ZMAT4, ZNF117, ZNF132, ZNF239, ZNF276, ZNF319, ZNF331, ZNF334, ZNF33B, ZNF343, ZNF345, ZNF441, ZNF483, ZNF493, ZNF540, ZNF564, ZNF595, ZNF600, ZNF606, ZNF620, ZNF652, ZNF683, ZNF697, ZNF699, ZNF718, ZNF724, ZNF726, ZNF771, ZNF831, ZNF93, ZNFX1, ZSCAN2, ZSCAN22
